Paper: PMC10673342
Gene lists read by software from the paper's tables and supplementary files (Rummagene). Names were converted to human gene symbols, whatever the organism studied; row order is not kept.

Column: cro-2023-0016-0001-534475.nxml--Biomarker
Caption: the interim period, patient tissue samples were sent for molecular profiling (results shown in **Table 1**)  Molecular profiling results with therapy associationsNTRK3BRAFNTRK1NTRK2Tumor mutational burdenKITMAP2K1 (MEK1)MAP2K2 (MEK2)NF1NRASPD-L1 (SP142)Mismatch repair statusMSI
Genes (7): NTRK2 NF1 NTRK3 BRAF NRAS KIT NTRK1
